Gene lists read by software from the paper's tables and supplementary files (Rummagene). Names were converted to human gene symbols, whatever the organism studied; row order is not kept.

Genes (716): TEX30, HTR6, MIER2, PDGFB, CRY2, ENTREP2, DOT1L, RPL7A, TSPAN4, PHOX2B, PDCD5, RUMY1, BARX2, NUBP2, RPS11, NDUFAF6, NKD1, TXLNA, RETREG3, SMTNL2, TIA1, ATP6V1C2, SLC24A1, EPM2A, SMARCE1, ARMH3, ATP5F1B, ASPHD2, NDUFAF2, SIRT3, PXYLP1, RAB3IL1, FAM163A, NAE1, SLC9A1, BAG3, RPA2, ODAD4, SCFD1, SCARB1, TRMT10B, ZC3H18, CHRNA5, UQCRFS1, CALHM2, PSMD11, POC1A, ZNF827, PKNOX2, OSCP1, MFAP1, AGBL1, PLCD1, EXOSC1, IFIH1, FAM168B, EPB41L5, CCNF, KCNK17, PKP1, STARD3, EPDR1, PDSS2, IL2RG, USP54, UBXN2A, RBM46, METTL8, CASP3, MFSD8, ABHD12, DCAF10, PSMD7, CRTAP, ASB1, DPY19L1, POC1B, RIBC2, EIF3M, RPL7, COMMD8, HADHB, HYAL3, RAP1GDS1, TMED5, DFFB, UVRAG, R3HDM1, COPS5, HMBS, LYRM2, LIAS, SLC51A, TMEM161B, SWI5, MTFR2, ZDHHC4, ITFG2, PRDM1, KDM8, GHITM, SLC2A6, RPL37A, SLC12A8, TMEM50A, CCDC91, CNOT11, SYT4, MYOD1, C6orf58, NMUR1, TMEM178B, ST8SIA2, SCNN1D, CLINT1, ALK, CALHM5, CORO2B, TXNL1, C1QTNF8, PIGN, CIZ1, OGFOD3, ACTR6, GORASP2, CKAP2L, ZWILCH, METTL24, DCAF12, ZC2HC1A, ZZEF1, FUNDC1, UGCG, PHKB, ZRSR2, GPI, SLA, NPTX2, PHETA1, LRRC38, TAF4, ILF2, HBZ, ABCB10, SNRNP35, RPL7L1, COQ2, ADORA2A, PDE12, ELMOD1, PANX2, FAM20A, WNT9B, PCSK1, DTWD2, DTYMK, CFAP73, CDC20, COMMD7, DHODH, KLHL30, ADAM28, DENND2A, RNF216, ATP8B1, PNN, PTEN, KCNV1, IQCK, TNFRSF1A, OSMR, CLYBL, ETV3, HINT1, FAM110D, RTN4IP1, DNAJB2, TATDN1, PGGHG, SGCE, TMEM255B, TSG101, ABAT, TWF1, STING1, ERGIC1, ACSS2, NOC2L, DCAF13, MYOZ3, BTBD19, GTF2E1, KY, COIL, MBD3, PGPEP1L, VSTM5, ADRB3, IL1R2, BRICD5, HBP1, MRPS6, SLC22A16, ARHGDIB, RAB32, CNN2, PDIA2, CMTR1, MREG, ZBTB34, SEC63, C18orf21, LRRC8B, VPS37C, IL10RB, RACK1, MYBPH, ITFG1, STC2, DOHH, KRT80, SERINC2, BCL11A, RAB11FIP5, INPP5A, PPIF, FAM124B, GSDMA, SFR1, PID1, TRMT2B, TOX2, TMEM138, KLHL14, SRM, FIP1L1, DSP, BBS2, IKZF5, RPS14, MYCN, AMDHD1, ST8SIA3, ITGB2, AARSD1, UAP1, TMEM80, NGEF, APRT, MSI2, TMEM242, BBS10, HSPB8, RAB42, TMEM117, BOC, GRAMD4, BCL7A, FAH, VPS35, EXOSC7, ZMAT4, MRPL42, FAM107A, TMX1, NHLRC3, HIVEP3, NPTN, GALNT7, SLC6A8, TRAF7, AZIN1, RUNDC3A, DNAJC28, RSPH9, GRPR, NLRC5, WWC1, NSMF, ELFN2, UBE3A, BRF2, BAALC, MTO1, NFASC, C7, TMEM231, CDK7, ZNF687, SNX16, NOP58, ACKR3, FAM162A, PIGX, UPK3B, PLLP, ABCC4, BDKRB1, AARS1, IGBP1, SLC15A2, ADCY8, MTFR1, IL15, DPM1, GFRA4, HMOX2, RANBP10, MSI1, BBS7, WDR37, DDX20, RAD54B, PLEKHA3, HSPBAP1, HECA, P2RY14, RASSF8, RPS2, HTRA3, PSMB3, SLC23A1, CENPW, MRPL48, PUS10, ZDHHC1, SCO1, VCPKMT, VPS35L, SLC25A33, MRPL27, ZBTB46, SAMSN1, RASSF7, RTN1, GMNC, MDFIC, ACSBG2, GABRD, YKT6, EXOG, MPPE1, DCTD, ASIC2, AQP11, RPL11, CXCR4, ILKAP, HAGHL, MINPP1, MECR, MRPL58, SARAF, LY86, FMOD, ARPC3, PLSCR1, MDM4, IL4I1, FCHSD1, MPHOSPH6, RANGAP1, TTC24, ITGB1BP2, TMEM248, APC2, POMK, NAGA, MTERF3, SAMD11, GJA4, TCEA3, SEC62, DRGX, RSL24D1, LHX6, CWC15, CHRAC1, EDC3, RPL38, P2RY12, MPRIP, TMEM207, ZMYND12, LSM7, ADGRF4, NIFK, SLX4IP, ENY2, FGF3, MTHFD2, PLA2G15, SF3A3, CLNS1A, IFNLR1, PDSS1, MRPL44, ADPRM, CD276, UBE2K, CENPK, APTX, ANK1, MAPDA, KCTD16, EDA, RIPK2, KLHL10, XCR1, SPRYD7, QRSL1, CA6, RRM1, GATB, TWF2, PLCB2, FH, CLPS, GRXCR1, FBXO43, P3H4, SCAI, ATAD1, BRI3BP, SUV39H2, NEFL, TRAT1, DRC1, CAT, HSPD1, NXPE3, PCSK7, ASAH2, DCTN5, NIPAL1, UROS, UTP18, DHRSX, SERPINE3, BAHD1, AQP7, RCAN1, DKK2, TTC33, TMCO4, ZCCHC17, CYP27A1, ANXA5, ZDHHC16, NPY1R, MLLT3, QRICH1, POP4, SRP72, MED8, AKIRIN2, GASK1B, NDP, ABTB2, R3HCC1L, RSPH14, UST, CCDC137, GALNS, CALHM4, UPF3B, NPTX1, TRPM6, TIMM21, COPS3, SEC22C, TSPO, TM7SF3, DGKE, RNF123, E2F2, WDR73, EEF1E1, GINS1, CD59, SENP5, BCCIP, CREB3L1, EVA1C, BRI3, PXDC1, TNFRSF1B, MTHFD2L, PGPEP1, TASP1, GPR148, CDHR1, EEFSEC, RHEB, RNF222, ACMSD, SEMA3G, TBCD, BOD1, UBA5, SQLE, MIF4GD, PPT1, CHMP1A, TMEM266, ORC4, SUSD6, SNAP29, CYP26A1, EPHX4, TMEM26, CWF19L1, RNGTT, MYF5, TBC1D22B, RAB33A, RPAP3, LSM10, KNL1, SLC38A3, ABCC5, NCLN, RBM48, EIF4A3, GSR, TRNAU1AP, NUS1, FAM180B, AK2, PPM1L, PCCB, GRAMD1B, VPS37A, DNAJC25, RUFY3, YDJC, PDRG1, GLP1R, PLTP, PTPN22, METTL25, COX18, IAH1, CLIC2, OSR2, CMTM7, UBE2I, PUSL1, AFG3L2, TAF4B, SEMA4B, ATP5F1D, GPHRB, DNAL4, NRG2, PNO1, MRPS18A, NCOR1, ZNF609, KCNE2, TAB1, SSU72, MYBL2, MTMR14, ATP6V1C1, GNS, CDO1, CYBB, ZDHHC20, MINDY3, DUSP8, TOR2A, RDH14, TSN, TYR, UCHL5, ACADL, C7orf25, VASH1, CLTRN, DDX46, PLA2G4A, MFNG, TBL3, TMEM79, ALDH5A1, ARSA, PTPRR, MTCL2, TMED6, NTMT2, DRC8, SLC16A8, ZC3H12A, CDC25A, PPP1R42, LRRC66, NSMCE4A, STX8, MYLK4, B9D1, SNRPD3, GPR50, UTS2R, HHIP, ADAMTS5, ATG10, BIRC7, OLIG2, DOK1, A4GNT, GTF2H1, NLRX1, SDC4, VEGFC, MIEF1, IRF4, LSM4, SLC29A4, E2F1, PYCR3, WT1, SRSF2, ARL6IP4, AGT, PTGDS, SYT16, HADH, ATG7, SERBP1, PRRX2, JCHAIN, ZFYVE27, ACAT1, TXN, AKAP8L, TPGS2, SLC12A9, RAB2A, DHFR, MMP17, DMAP1, CLN6, PYROXD2, DCPS, MACO1, INO80C, HVCN1, SNX8, TENT5D, TRUB1, PJVK, HMGCS2, NUP98, ZNF488, PAOX, HTR1F, HEMK2, SRMS, MST1, PHETA2, DYNLT2, EIF2B5, STX7, UNG, S1PR3, MGAT5, CLEC3B, PLIN1, KRR1, MCTS1, HYI, AIG1, PIGU, ITPRIPL2, RPIA, SRD5A3, NUDT6, PSMG3, GSG1L2, DBX1, PRPH2, OIT3, CTDSP1, B3GALT6, CYP26B1, FKBP8, LSM6, CCDC43, SUFU, ATF1, SLC35H1, RHBG, SLC25A48, FRMD3, IFNG, ELP3, DNAJC2, UGT8, LHX8, HOGA1, TMIE, MCFD2, CLDN17, TADA1, PRSS35, DAO, ASF1A, MEOX2, SLC35A5, GLYR1, SSTR3, MKRN2OS, RNF150, DHX33, RALBP1
Column: 42003_2023_5137_MOESM6_ESM.xlsx-Sheet1-Unnamed_1
Caption: We detected 76**3**  Supplementary Data 3

Paper: PMC10354230
